Source: Rummagene, which extracts columns of genes from supplementary tables. Genes are given as human symbols even where the study used another organism, and not in the table's order.

Genes (10): ALCAM ARID4B CX3CL1 DNM3 HES7 INPP4B LARP4 NOS3 PCDHGC3 UBA6
Column: cmar-11-5799.nxml--Symbol
Caption: up-regulated genes and 16 down-regulated genes (Figure 1A–C). Ten differentially expressed genes were selected (**Table S1**)  Expression level of candidate genes after PRDX2 knockdownUBA6DNM3ARID4BLARP4INPP4BALCAMCX3CL1PCDHGC3HES7NOS3

Paper: PMC6607199
